Paper: PMC11096380 (part 4 of 6)
Gene lists read by software from the paper's tables and supplementary files (Rummagene). Names were converted to human gene symbols, whatever the organism studied; row order is not kept.

Column: 41467_2024_48195_MOESM7_ESM.xlsx-SMA_baseline-receptor
Genes (19): AXL, C3AR1, CCR1, CD27, CD4, CD44, CMKLR1, FLT3, FPR1, HAVCR2, IL1R2, LILRB3, LTBR, NCR3, NUCLEOLIN, PTPRC, TNFRSF13B, TNFRSF13C, TNFRSF14

Column: 41467_2024_48195_MOESM7_ESM.xlsx-SMA_baseline-pathway_name
Genes (11): BTLA, CD40, CD70, CRYGC, FLT3, IL16, IL1A, MIF, PTN, TNFSF13B, TNFSF14

Column: 41467_2024_48195_MOESM7_ESM.xlsx-SMA_6mo-ligand
Genes (9): C3, CD40LG, GAS6, IL16, IL18, LGALS9, MIF, SPP1, TNFSF13B

Column: 41467_2024_48195_MOESM7_ESM.xlsx-SMA_6mo-receptor
Genes (7): AXL, C3AR1, CD4, CD44, HAVCR2, PTPRC, TNFRSF13C

Column: 41467_2024_48195_MOESM7_ESM.xlsx-SMA_6mo-pathway_name
Genes (6): CD40, IL16, IL1A, MIF, SPP1, TNFSF13B

Column: 41467_2024_48195_MOESM7_ESM.xlsx-SMA_10mo-ligand
Genes (10): ANXA1, CD40LG, FLT3LG, GAS6, IL16, IL18, LGALS9, MIF, TGFB1, TNFSF13B

Column: 41467_2024_48195_MOESM7_ESM.xlsx-SMA_10mo-receptor
Genes (8): AXL, CD4, CD44, FLT3, FPR1, HAVCR2, PTPRC, TNFRSF13C

Column: 41467_2024_48195_MOESM7_ESM.xlsx-SMA_10mo-pathway_name
Genes (6): CD40, FLT3, IL16, IL1A, MIF, TNFSF13B

Column: 41467_2024_48195_MOESM8_ESM.xlsx-Endo-gene
Genes (263): A2M, ABCB1, ABLIM1, ACTB, ACTG1, ACTN4, ADAR, AFDN, AGRN, AHNAK, ANKRD10, ANXA5, APCDD1, APOE, APOLD1, ARHGAP29, ARHGDIA, ARHGEF12, ARHGEF17, ATP1A2, B2M, BACH1, BCL2L1, BGN, BMPR2, BRI3, BSG, BST2, BTG2, C12orf57, CA2, CALD1, CAPN2, CAVIN2, CCDC50, CCN1, CCNL1, CCNY, CD63, CDC37, CDC42SE1, CDH11, CDH5, CEBPD, CFLAR, CGNL1, CLDN5, CLIC4, CLK1, CNN3, COL18A1, COL1A1, COL1A2, COL3A1, COL4A1, COL4A2, COL6A1, COL6A2, CREM, CRIP2, CRK, CTDSP2, CTNND1, CXCL12, CYB5R3, CYTH2, DAAM2, DAZAP2, DCN, DDX5, DENND2B, DLC1, DLGAP4, DNM2, DOCK9, DUSP1, ECE1, EGFL7, EGLN1, EGR1, EIF4EBP2, ENG, EPAS1, ESYT2, ETS1, FAM107A, FAM193B, FLT1, FMNL3, FN1, FOS, FOXP1, FSTL1, FZD4, GFAP, GJA1, GNAI3, GPCPD1, HERPUD1, HES1, HES4, HIGD1B, HIPK3, HNRNPA3, HSPB1, ID1, ID3, IER2, IFI27, IFI44, IFI6, IFITM3, IFNGR1, IGFBP3, IGFBP7, IKBKB, INF2, ITIH5, ITM2A, IVNS1ABP, JCAD, JUN, JUNB, JUND, KIF5B, KLF2, KLF4, KLF6, KLF9, KLHL5, LAMA4, LGALS1, LHFPL6, LIFR, LIMS2, LMO2, LRP8, LY6E, MCAM, MCF2L, MCL1, MGLL, MLLT6, MPRIP, MT2A, MTUS1, MYL6, MYO10, MYO1B, MYO6, N4BP2L2, NDRG2, NEDD9, NES, NFKBIA, NHERF2, NID1, NKTR, NOTCH1, NOTCH3, NR2F2, NR3C1, NR4A1, NRP1, OAZ2, PALM2AKAP2, PAQR6, PCCA, PCDH1, PDCD4, PDE8A, PDGFB, PDGFRB, PDXK, PECAM1, PER1, PFN1, PICALM, PIK3R3, PNRC1, PODXL, PON2, PPARD, PPFIBP1, PREX2, PRXL2A, PTN, PTPN12, PTPRG, PTPRK, PTTG1IP, RAPGEF5, RAPH1, RBM17, RBMS3, RELL1, RGCC, RGS5, RHOA, RHOB, RHOC, RIMKLB, RNASE1, RNF115, RNF19A, S1PR1, SAT1, SCARB1, SEC14L1, SELENOP, SERPINH1, SESTD1, SGK1, SIRAL2, SLC16A1, SLC2A1, SLC38A2, SLC39A10, SLC3A2, SLC6A1, SLC7A1, SLC7A5, SMARCA2, SMTN, SNRK, SORBS1, SORBS3, SORT1, SPARC, SPARCL1, SPTBN1, SRGN, STOM, SYNE2, TACC1, TAMALIN, TBCD, TDRP, TFRC, TIMP3, TJP1, TM9SF2, TM9SF3, TMEM50B, TMSB10, TMSB4X, TNS2, TPM1, TPM2, TPM4, TSC22D1, TSC22D3, TXNIP, UBC, USP53, VIM, WASF2, XAF1, YES1, ZEB1, ZFP36, ZFP36L1, ZYX

Column: 41467_2024_48195_MOESM8_ESM.xlsx-ExN1-gene
Genes (473): ABCA5, ABLIM1, ABLIM3, ACAP3, ACTL6B, ADAM11, ADAM22, ADAM23, ADCY1, ADD2, ADGRB2, ADGRL3, ADRM1, AFF2, AGAP2, AIG1, AKAP12, AMPH, ANK3, ANKS1B, AP2A2, APBB1, APLP2, ARHGEF10L, ARHGEF25, ARMC8, ARPP21, ARRB1, ARRB2, ASPH, ATN1, ATP1A1, ATP2B1, ATP2B2, ATP6V1G2, ATRX, BAIAP2, BARHL1, BARHL2, BDH1, BICD1, BRD1, BRINP1, BTBD3, BTG1, CA11, CABIN1, CACNA1B, CACNA1E, CACNA1G, CACNA2D1, CACNB4, CADM1, CADM2, CADM3, CADPS2, CALN1, CAMK2B, CAMK2D, CAMK4, CAMKK2, CAMSAP2, CBLN1, CCDC136, CCDC175, CCNG2, CCNI, CCSAP, CD47, CDH18, CDH2, CDH22, CDH23, CDIPT, CDK14, CDK16, CELF1, CELF2, CELF3, CELF5, CENPT, CEP170, CFLAR, CHD2, CHD7, CHGB, CHL1, CHMP3, CIC, CLIP3, CLK4, CLVS2, CNKSR2, CNR1, CNRIP1, CNTFR, CNTN1, COL27A1, CPE, CPLX2, CRHR1, CRMP1, CSMD2, CSMD3, CTNNB1, CUX1, CXXC5, CYP26B1, DDAH1, DDHD1, DEAF1, DENND11, DIP2B, DIPK2A, DIRAS2, DISP2, DIXDC1, DLG2, DLG4, DNM1, DOK6, DPF3, DPP6, DPY19L1, DSEL, EBF1, EEF2, EIF4E3, ELMO1, ENC1, ENO2, EPB41, EPB41L1, EPB41L4B, EPC1, EPHA7, EPHB1, EPS8, ERC1, ESRRG, ETV1, EVL, FABP7, FAM131B, FAT2, FBLN2, FBXL17, FBXL5, FBXW7, FGF12, FGF14, FGFR1, FNBP1, FOXO3, FRRS1L, FSTL5, GABBR1, GABBR2, GABRA1, GABRB2, GAS7, GFOD2, GGA2, GLCCI1, GLCE, GNB5, GPHN, GPM6A, GPR162, GRIA4, GRIK1, GRIK2, GRIN1, GRIN2C, GRK3, GRM1, GRM4, GSK3B, H1-0, H1-10, H1-3, H3-3A, HECTD4, HNRNPA3, HPCAL4, ICA1L, ID2, IGFBPL1, IGSF21, IGSF9B, IL16, INPP4A, JMJD1C, JPH4, KCNC1, KCNC3, KCNJ3, KCNJ6, KCNK1, KCNQ2, KCTD12, KDM4C, KIAA0513, KIAA1549L, KIF1B, KIF3B, KIF5C, KIFC2, KLC2, KLF9, KLHL3, KMT2E, KMT5B, L1CAM, L3HYPDH, LANCL2, LCORL, LDLRAP1, LHFPL6, LIN7A, LIN7C, LMBRD1, LRP8, LRPPRC, LRRC3B, LRRN1, LRRTM3, LUC7L3, LZTS3, MAB21L1, MACO1, MADD, MAP1LC3A, MAP2, MAP3K12, MAPK8IP3, MAPK9, MAPKBP1, MARK3, MATCAP1, MATCAP2, MAX, MCTP1, MEIS1, MICAL2, MICAL3, MMP24, MON2, MPP3, MSRA, MTCL2, MTSS1, MYEF2, NAPA, NBEA, NDRG3, NDUFA13, NEGR1, NELL2, NETO2, NEURL1, NEUROD1, NEUROD2, NFIB, NFIX, NISCH, NMNAT2, NNAT, NOVA1, NPDC1, NR2F1, NR3C1, NR4A2, NREP, NRN1, NRXN1, NRXN2, NRXN3, NSG2, NTRK3, NYNRIN, OGA, OLFM1, PAGR1, PAN3, PATJ, PAX6, PCBP4, PCLO, PDE1A, PDE1C, PDE4D, PDZD4, PELI2, PGP, PHF20L1, PHPT1, PHTF1, PHYHIP, PIK3R3, PILRB, PKD1, PKIB, PLA2G4B, PLCB4, PLPP4, PPFIA4, PPM1H, PPP1R10, PPP1R14C, PPP1R1A, PPP1R9B, PPP2R1B, PPP2R2C, PPP3CA, PPP3CB, PRDM8, PRKACB, PRKCB, PRPF3, PRPF38B, PRPF6, PRRT2, PSD3, PTK2B, PTMS, PTPRD, PUM2, PURB, RAB3IP, RABGAP1L, RALGPS1, RALYL, RASGEF1C, RBFOX2, RBFOX3, RELL1, RELN, RGS11, RIC3, RIMS1, RMND5A, RNF103, RNF112, RNF130, RNF146, ROBO1, RTN1, RUNDC3A, RUNX1T1, RYR2, SAMD14, SCN1B, SCN2A, SCRN1, SCRT1, SEMA3C, SEPTIN11, SEPTIN3, SEZ6, SEZ6L2, SFRP1, SFXN3, SH3BP5, SH3GL2, SH3GLB2, SHF, SHROOM3, SKI, SLC2A11, SLC38A1, SLC4A10, SLC8A2, SLITRK5, SMARCB1, SNAP25, SNAP91, SNCA, SNCB, SOCS7, SPECC1L, SPHKAP, SPOCK1, SPON1, SPTBN2, SPTBN4, SRA1, SRCIN1, SRGAP3, SRRM4, SS18L1, SSBP2, ST18, ST3GAL5, ST8SIA1, STAU2, STRBP, STX1B, STX6, STXBP1, STXBP5, STXBP5L, SUN1, SV2B, SYN2, SYNE1, SYNE2, SYNGR1, SYNPR, SYT1, SYT4, SYT7, SYT9, TAFA5, TBL1XR1, TCERG1L, TENM1, TIA1, TIAM1, TLCD3B, TLE2, TLE5, TLL1, TMEFF2, TMEM145, TMEM158, TMEM178A, TMEM59L, TMEM63C, TMOD1, TMTC2, TNRC6B, TOP2B, TRAPPC9, TRIM67, TRIM9, TRMT9B, TRPM3, TSPAN4, TSPAN7, TSPAN9, TSPOAP1, TTC3, TTC7B, TTC9B, TUBB2A, TUSC3, UBE2QL1, UBE3C, UNC5C, UNC80, UQCRC2, USP3, VAT1L, VPS36, WASF3, WDFY3, WDR33, WDR82, ZBTB18, ZIC1, ZIC2, ZIC5, ZNF428, ZNF462, ZNF493, ZNF521, ZNF532, ZNF544, ZNF655, ZNF711, ZNRF2, ZYX

Column: 41467_2024_48195_MOESM8_ESM.xlsx-InN1-gene
Genes (432): AAK1, ABCA5, ABCC5, ABLIM2, ABR, ACHE, ACOT7, ACSL6, ADAR, ADD2, ADGRB1, AGRN, AKR1B1, ALDOC, AMPH, ANK2, ANKRD13D, ANKRD52, ANXA6, AP2A1, AP2M1, AP3B2, APLP2, APP, ARHGAP44, ARHGDIG, ARHGEF17, ARHGEF4, ARL6IP4, ASPNAT, ATL1, ATP1A3, ATP1B1, ATP2B4, ATP5F1A, ATP5F1D, ATP5IF1, ATP6V0A1, ATP6V0B, ATP6V0C, ATP6V0E2, ATP6V1A, ATP6V1B2, ATP9A, ATXN7L3B, AURKAIP1, B4GALNT1, B4GAT1, BAG1, BAIAP3, BASP1, BBLN, BCL2L2, BEX1, BEX3, BEX4, BEX5, BMERB1, BRSK1, BSCL2, BTBD2, CACNG7, CADPS, CALB2, CALM3, CALY, CAMK2B, CAMK2G, CAMK2N1, CAMK2N2, CAMTA1, CAMTA2, CAPRIN2, CASKIN1, CCDC124, CCDC85B, CCDC92, CCPG1, CD99L2, CDK5R1, CDS2, CELF4, CEND1, CES4A, CHD5, CHGA, CHLSN, CKAP5, CKB, CLIP3, CLSTN1, CLSTN3, CLTB, CMIP, COL18A1, COL6A1, COX7A2L, COX8A, COXFA4, CPLX1, CRELD2, CSPG5, CTIF, CTSB, CTXN1, CYFIP2, DCTN1, DCTN3, DDX24, DKK3, DNAJA4, DNAJC5, DNAJC6, DNER, DNM1, DPP7, DYNC1I1, DYNC2I1, DYNLL2, DYNLRB1, ECHS1, EEF1A2, EID1, EIF1B, EIF4A2, EIF4H, ELAVL2, ELAVL4, ENO1, ENO2, EPB41L1, EPB41L3, EPN1, ERC2, EVL, FAIM2, FAM219A, FBXL16, FBXO2, FBXO44, FGF12, FKBP8, FLOT1, FSCN1, FSD1, FXYD6, FZR1, G3BP2, GABRB3, GADD45GIP1, GAP43, GDAP1, GDI1, GNB5, GNG3, GPC1, GPRASP1, GPRASP2, GPX4, GRIN1, GRIPAP1, GUK1, HAGH, HCN2, HK1, HPCAL1, HPCAL4, HSP90AA1, HSPH1, IDS, IFI6, IGLON5, INA, INPP5F, IQSEC1, IRGQ, ISCU, JPH4, JUND, KCNA2, KDM2A, KIAA0513, KIAA0930, KIF1A, KIF21A, KIF3A, KIF3C, KIF5A, KIFAP3, KIFC2, KLC2, KNDC1, LIMK1, LMTK3, LRPAP1, LRRC4B, LY6H, MAGED1, MAGED2, MAGEH1, MAP1A, MAP1B, MAP1LC3A, MAP2K2, MAP2K4, MAP7D1, MAPRE3, MAPT, MAST1, MBOAT7, MCRIP1, METTL26, MGST3, MIF, MLLT11, MRFAP1L1, MROH1, MT-ATP6, MT-CO2, MT-CO3, MT-CYB, MT-ND1, MT-ND2, MT-ND3, MT-ND4, MT-ND4L, MT-ND5, MTCH1, MTFR1L, MXRA7, MYH10, MYL6B, NAP1L2, NAP1L3, NAP1L5, NAPB, NAT14, NCDN, NCOA7, NCS1, NDFIP1, NDN, NDRG4, NDUFA10, NDUFB5, NDUFB8, NDUFC2, NDUFV2, NEFH, NEFL, NEFM, NGRN, NISCH, NPTN, NRG1, NSF, NSG1, NSG2, NUCB1, NUDCD3, NYAP1, OAZ1, OGDHL, OLFM1, OPTN, PACSIN1, PAM, PCDH7, PCMT1, PCSK1N, PDE4A, PDXK, PDXP, PEBP1, PEG10, PEG3, PFKM, PFKP, PFN2, PGRMC1, PI4KA, PINK1, PITPNA, PITPNM1, PJA1, PJA2, PKIA, PKM, PLD3, PLEKHA6, PLEKHB2, PNCK, PNMA1, PNMA2, PNMA3, PNMA8B, PODXL2, PPP1R12C, PPP2R5B, PPP3R1, PRDX2, PREPL, PRKACA, PRKACB, PRKAR1A, PRKAR1B, PRKCZ, PRNP, PSMD3, PTPN5, PTPRN, PTPRN2, QDPR, QTRT1, RAB11FIP4, RAB3A, RAB6B, RALYL, RANGAP1, RCAN2, REEP2, REEP5, RGS11, RHBDD2, RND2, RNF187, RPH3A, RTL8C, RTN1, RTN3, RTN4, RUNDC3A, RUSC1, S100A6, SARAF, SCAMP5, SCG2, SCN1A, SCN1B, SCN2A, SCN3B, SCN8A, SEC11C, SEMA6B, SERINC1, SEZ6L2, SIN3B, SLC22A17, SLC25A4, SLC4A10, SLC4A3, SLC6A1, SLC8A1, SMIM17, SNAP25, SNAP91, SNCA, SNCB, SNCG, SNRPN, SNU13, SOD1, SOD2, SPIN1, SPOCK2, SPRYD3, SPTAN1, SPTBN4, STMN2, STMN3, STRAP, STUB1, STX1B, STXBP1, SUMO3, SV2A, SV2C, SYN1, SYNGR1, SYNGR3, SYP, SYT5, SYT7, TAGLN3, TANC2, TCAF1, TCEA2, TCEAL2, TCEAL3, TERF2IP, THY1, TIMP2, TMEM130, TMEM145, TMEM178B, TMEM35A, TMEM59L, TMOD2, TMX4, TOMM20, TPPP, TRO, TSPAN7, TSPYL1, TSPYL2, TSPYL4, TUBB2A, UBE2QL1, UBR4, UCHL1, UNC13A, UNC80, UQCRC1, USP11, USP22, USP33, VAMP2, VAT1L, VEGFB, VGF, VPS28, VSNL1, VSTM2L, WSB2, YPEL3, YWHAG, YWHAH, YWHAQ, YWHAZ, ZC3H15, ZNF483, ZSCAN18

Column: 41467_2024_48195_MOESM8_ESM.xlsx-Oligo1-gene
Genes (136): ABCA2, AMER2, ANK3, ANKS1B, ANLN, APLP1, APOD, ARHGAP1, ARHGAP23, ARHGEF2, ATP8A1, BIN1, CA2, CADM4, CADPS2, CAPN3, CARNS1, CBLN1, CD9, CDK18, CERCAM, CHD7, CLASRP, CLDN11, CLDND1, CNP, CNTN2, COL27A1, COLGALT2, CRYAB, CSRP1, CYP51A1, DAAM2, DBNDD2, DDR1, DHCR24, DIP2B, DLG2, DNAAF9, DNAJB2, EDIL3, ELAVL3, ELOVL1, ENPP2, ERMN, FAM107B, FAT2, FEZ1, FGFR2, FMNL2, FNBP1, FNTA, FRYL, FUT8, GAS7, GATM, GLUL, GNAI1, GPM6B, GPRC5B, GRM4, GSN, HEPACAM, HHIP, HMGCS1, HSPA2, IL16, INF2, KCNMB4, KIAA0930, LANCL1, LMTK1, LSS, MAL, MAN2A2, MAP7, MARCKSL1, MBP, MICAL2, MOBP, MOG, MSRA, MVB12B, MYRF, NKX6-2, OLIG1, PACS2, PCBP4, PCDH9, PHLDB1, PLEKHB1, PLEKHH1, PLLP, PLP1, PPP1R14A, PSD3, PTGDS, PTPRD, QKI, RAPGEF5, RASGEF1C, RASSF2, RELN, RNASE1, ROGDI, S100B, SCD, SCD5, SECISBP2L, SELENOP, SEMA4D, SEPTIN4, SEPTIN8, SH3BP5, SH3GL3, SHTN1, SLAIN1, SLC44A1, SREBF2, ST18, STMN4, STX16, SYNGR2, SYT4, TF, TMEFF2, TMEM178A, TMEM63A, TMTC2, TNIK, TPPP, TSPAN15, TTLL7, UGT8, UNC5C, ZEB2

Column: 41467_2024_48195_MOESM8_ESM.xlsx-ExN2-gene
Genes (145): ACTL6B, ADAM22, ADCY1, AGAP2, AKAP12, ANK3, ARHGEF25, ARPP21, ATN1, ATP2B1, BAIAP2, BARHL2, BRINP1, BTBD3, BTG1, CACNA1G, CACNA2D1, CACNB4, CADM3, CADPS2, CAMK2D, CAMK4, CAMKK2, CAMSAP2, CBLN1, CCNG2, CCNI, CDK14, CELF3, CELF5, CHD7, CHGB, CLK4, CLVS2, CNKSR2, CNTFR, COL27A1, CPLX2, CSMD2, CSMD3, CST3, CUX1, DEAF1, DIP2B, DPF3, DPP6, EIF4E3, ELMO1, EPB41, EPB41L4B, EPS8, ETV1, FAT2, FNBP1, FRRS1L, FSTL5, GABBR2, GABRB2, GGA2, GLCE, GPM6A, GRIA2, GRIK2, GRIN2C, GRM4, H3-3A, IGSF21, IL16, JMJD1C, KCNJ3, KCNK1, KIAA1549L, KIF5C, MICAL2, MMP24, MPP3, MSRA, MTCL2, NEGR1, NELL2, NETO2, NEURL1, NEUROD1, NEUROD2, NFIB, NNAT, NOVA1, NRXN1, NTRK3, PAX6, PCDHGC3, PCLO, PDZD4, PLA2G4B, PPFIA4, PPP1R14C, PPP1R1A, PPP1R9B, PPP3CA, PRDM8, PRKCB, PSD3, PTMS, PTPRZ1, RAB3IP, RASGEF1C, RBFOX3, RELN, RMND5A, ROBO1, RUNX1T1, SAMD14, SCN2A, SEZ6, SH3GL2, SHF, SMARCB1, SPHKAP, SPOCK1, STXBP5, SYNE1, SYT4, SYT9, TCERG1L, TENM1, TLE2, TLL1, TMEM158, TMEM178A, TMEM63C, TRMT9B, TRPM3, TSPAN9, TSPOAP1, TTC7B, TTC9B, USP3, VEGFA, ZBTB18, ZIC1, ZIC2, ZIC5, ZNF521, ZNF711, ZNRF2

Column: 41467_2024_48195_MOESM8_ESM.xlsx-Astro1-gene
Genes (212): ABR, ACAA1, ADCYAP1R1, ADD3, ADGRG1, AGT, AHCYL1, AHNAK, AIFM3, ALDOC, AMER2, ANO8, ANOS1, ANXA5, APC, APC2, APLNR, APOE, AQP1, AQP4, ARHGEF4, ARRDC4, ATP13A4, ATP1A2, ATP1B2, ATP2B4, BAALC, BCAN, BCL6, C1orf198, CAMK2G, CD44, CD81, CD9, CDK2AP1, CKB, CLIC4, CLIP2, CLU, CNN3, COMT, CPE, CRYAB, CSRP1, CST3, CTNND2, DAAM2, DAZAP2, DBI, DCLK1, DCLK2, DDAH2, DDIT4, DDR1, DNER, DPYSL3, DST, DTNA, DYNC1LI2, EDNRB, ENHO, ENO1, ENTREP1, ERMN, EZR, F3, FADS2, FAM107A, FAM181B, FGFR3, FTH1, FTL, FUT9, GASK1A, GATD1, GATM, GFAP, GJA1, GLUD1, GLUL, GOLM1, GPM6B, GPR37L1, GPRC5B, GRAMD2B, HEPACAM, HIPK2, HSPA2, HSPB1, HSPB8, HTRA1, ID3, ID4, IDH2, ITGB8, ITM2C, ITPKB, KAT2B, KIF5B, LIFR, LPAR1, LRIG1, LRP1, LRP4, LRRC8A, LTBP3, MACF1, MAP4, MAP4K4, MAPK4, MARCKS, MAT2A, MBP, METRN, MLC1, MOBP, MSI2, MT-ATP6, MT-CO2, MT-CO3, MT-CYB, MT-ND1, MT-ND2, MT-ND3, MT-ND4, MT-ND4L, MT-ND5, MT-ND6, MT2A, MT3, MTSS2, MTURN, MXI1, MYO10, MYO16, NCAN, NDRG2, NFIA, NKAIN4, NPAS3, NR2F1, NSMF, NTRK2, OGFRL1, PAQR6, PBX1, PBXIP1, PCDHGC3, PEA15, PFKFB3, PHGDH, PHYHIPL, PITPNC1, PLEC, PLEKHB1, PLPP3, PMP2, PON2, POU3F3, PRXL2A, PSAP, PSD2, PTN, PTPRZ1, PTTG1IP, QKI, RAMP1, RASSF4, RGMA, RHOA, RHOB, RHOC, RHPN1, S100A6, S100B, SCD, SCD5, SDC3, SELENOW, SEPTIN8, SESN3, SLC1A2, SLC1A3, SLC3A2, SLC4A4, SLC6A11, SMOC1, SORBS1, SOX2, SPARC, SPARCL1, SPON1, SPP1, TIMP3, TJP1, TMT1A, TNR, TOMM7, TP53INP2, TRIM8, TSC22D4, TTYH1, UQCRB, VCAN, VEGFA, VIM, ZBTB20, ZBTB47, ZEB2, ZFP36L1, ZFYVE21, ZNF24

Column: 41467_2024_48195_MOESM8_ESM.xlsx-Oligo2-gene
Genes (324): AASS, ABCA2, ABCC5, ABHD17B, ACAP3, ADAM23, ADAM33, ADAMTS4, ADD3, AFAP1L2, AGAP1, AGFG1, AGPAT4, AMOTL2, AMPD3, ANGPTL2, ANK3, ANKRD17, ANKRD44, APCDD1, APLP1, APOD, ARHGAP1, ARHGAP33, ARHGAP35, ARHGAP5, ARHGEF1, ARHGEF2, ARHGEF7, ARL8A, ASIC1, ASTN1, ATCAY, ATP1B1, ATP6V0A2, B3GAT1, BACE1, BAZ2B, BCAN, BCAR1, BEST1, BIN1, BMPER, BPNT2, CADM1, CADM2, CADM4, CADPS, CAMSAP2, CARNS1, CCSER2, CD22, CD9, CDC42SE1, CDK18, CERCAM, CHADL, CILK1, CLDN11, CNP, CNTN1, COL16A1, COL18A1, COL9A2, COQ4, CORO1C, CPAP, CPM, CREBZF, CSAD, CSRP1, CTBP2, CTTNBP2, CYP51A1, DDX5, DHCR24, DLG1, DNAAF9, DNM2, DNM3, DOCK10, DOCK4, DOCK6, DOCK9, DOT1L, DPYSL2, DSEL, DST, DYNC1I2, EEIG1, ELAPOR2, ELAVL3, ELOVL1, EMC10, ENPP2, EPB41L2, EPB41L4A, EPHB1, EPN2, EPS15, ERMN, EXOSC10, FAIM2, FAM131B, FAR1, FBN1, FDFT1, FGFR2, FMNL2, FNIP1, FNTA, FRMD4A, FRMD4B, FRY, FSCN1, FUT8, FYN, GALNT13, GAS7, GIPC1, GNAI1, GNAO1, GNB1, GNB4, GOLGA7, GOLIM4, GPR17, GRIA2, GSN, H2BC21, HIPK2, HMGCS1, HOOK3, HTRA1, IGSF11, INF2, ITGA7, ITGB8, ITPK1, ITPR2, JAM3, KANK1, KAT2B, KIF21A, KLHL21, KTN1, LAMP1, LCORL, LGALS3BP, LLGL1, LMTK1, LPAR1, LRCH3, LSAMP, LSS, MAN2A2, MAP4K4, MAP4K5, MAPK8IP1, MARCKS, MARCKSL1, MAT2A, MBP, MICAL3, MIDN, MOB3B, MOBP, MOG, MPZL1, MTCL2, MTG1, MVB12B, MYO5A, MYO9B, MYRF, NAV1, NAV2, NCKAP5, NCOR2, NECTIN3, NFASC, NFIX, NKX6-2, NLGN2, NOL4L, NREP, OLIG1, OLIG2, OSBPL9, PACC1, PACS2, PADI2, PAPSS1, PCDH17, PCDH7, PDE6B, PDGFA, PFDN2, PFN2, PHACTR3, PHF20L1, PHLDB1, PHYHIPL, PIK3C2B, PIK3R3, PLAT, PLCB1, PLEKHA1, PLEKHA6, PLLP, PLP1, PLPPR1, PMP2, PPM1B, PPP1R12B, PPP1R16B, PPP2R1B, PPP2R3B, PRICKLE1, PTGDS, PTK2, PTN, QKI, RAP2A, RAPGEF1, RAPGEF6, RASGEF1B, RASSF2, REC8, RICTOR, RND2, RNF144A, RPAIN, RRBP1, RSRP1, RYBP, S100B, SCARB1, SCARB2, SECISBP2L, SEMA4C, SEMA4D, SEMA5A, SEPTIN4, SEPTIN8, SFRP1, SGCB, SGK1, SH3GL3, SHISA4, SIK3, SIRT2, SLAIN1, SLC22A15, SLC22A23, SLC44A1, SMAD2, SMARCA4, SMOC1, SMURF1, SNX1, SOX10, SOX2, SOX4, SOX5, SOX8, SPECC1, SRCIN1, SREBF2, ST18, ST3GAL5, STAT2, STRN, STX4, SYT11, TCF12, TCF7L2, TECR, TF, THRA, TIMP2, TM7SF3, TMEFF2, TMEM108, TMEM132B, TMEM184B, TMEM50A, TMEM63A, TMOD1, TMTC4, TNFRSF21, TNIK, TNK2, TNKS, TNR, TNS2, TNS3, TPPP, TRAF4, TRIM2, TRIO, TRIP12, TSC22D4, TTLL11, TTYH1, UBL3, UBR3, UGT8, VASH1, VCAN, VSTM2B, WASF1, WSB1, ZCCHC24, ZDHHC9, ZEB2, ZFYVE16, ZKSCAN1, ZMYM2, ZNF276, ZNF488, ZNF608, ZNF638, ZNRF1

Column: 41467_2024_48195_MOESM8_ESM.xlsx-DeN-gene
Genes (798): AASDHPPT, ABAT, ABCA3, ABLIM2, ABLIM3, ABR, ACHE, ACOT7, ACSL1, ACSL6, ACTR1A, ACTR1B, ADAM11, ADAM23, ADAP1, ADCY1, ADD2, ADGRB1, ADGRB2, ADGRL1, ADRM1, AGGF1, AGPAT1, AGRN, AHNAK2, AHSA1, AJAP1, AKAP1, AKAP11, AKAP7, AKR1B1, ALCAM, ALDOC, ANK1, ANK2, ANKRD13D, ANKRD52, ANXA6, AP1M1, AP2A1, AP2M1, AP3B2, APBB1, APC2, APLP2, APP, ARCN1, ARHGAP44, ARHGDIA, ARHGDIG, ARHGEF17, ARHGEF4, ARID1B, ARL6IP4, ARL6IP5, ARL8A, ARMCX1, ARRB1, ASAP2, ASIC2, ASPNAT, ATF6B, ATL1, ATP13A2, ATP1A3, ATP1B1, ATP2B2, ATP5F1A, ATP5F1D, ATP5IF1, ATP6AP1, ATP6V0A1, ATP6V0B, ATP6V0C, ATP6V0D1, ATP6V0E2, ATP6V1A, ATP6V1B2, ATP6V1F, ATP6V1G2, ATP9A, ATXN10, ATXN7L3B, AURKAIP1, B4GALNT1, B4GALT5, BAG1, BAG6, BASP1, BBLN, BCL2L13, BCL2L2, BDH1, BEX1, BEX3, BEX5, BMERB1, BRD4, BRI3, BRSK1, BSCL2, BTBD2, C1QL1, C1orf122, C1orf21, C1orf216, C5orf24, CACHD1, CACNA1B, CACNA1E, CACNB1, CACNB3, CACNG7, CADM2, CADPS, CALB1, CALB2, CALM2, CALM3, CALY, CAMK1D, CAMK2G, CAMK2N1, CAMK2N2, CAMTA2, CAPRIN1, CAPRIN2, CAPZA2, CAPZB, CARMIL3, CASKIN1, CCDC124, CCDC85B, CCDC92, CCDC93, CCT6A, CD99L2, CDC37, CDH11, CDK16, CDK5R1, CDK5R2, CDKN1B, CDKN2D, CDS2, CELF3, CELF5, CEND1, CFL1, CHD5, CHGA, CHLSN, CHMP1A, CHMP1B, CHPF, CHST2, CKAP5, CLASRP, CLIP3, CLSTN1, CLSTN3, CLTA, CLTB, CMIP, CMPK1, CNDP2, CNIH2, CNRIP1, CNTFR, CNTNAP1, COPE, COX7A2L, COX8A, CPLX1, CPLX2, CPNE6, CRACD, CRELD1, CRELD2, CRH, CRK, CSNK1D, CTIF, CTNNA2, CTSB, CTXN1, CUEDC2, CUTA, CX3CL1, CYB561, CYFIP2, CYRIA, DAB2IP, DBN1, DCAF7, DCTN1, DCTN3, DDRGK1, DDX24, DIRAS2, DKK3, DLGAP3, DLGAP4, DNAJC5, DNAJC6, DNER, DNM1, DOK6, DPF1, DPP7, DPYSL2, DPYSL3, DPYSL4, DPYSL5, DRAP1, DUSP15, DYNC1I1, DYNC1I2, DYNLL2, DYNLRB1, ECEL1, ECH1, ECHS1, ECPAS, EDIL3, EEA1, EEF1A2, EID1, EIF3A, EIF3B, EIF4A2, ELAVL2, ELAVL3, ELAVL4, ELOVL4, EMC10, ENC1, ENO1, ENO2, ENSA, ENTREP1, EPB41L1, EPB41L3, EPHA7, EPN1, EPRS1, ERC2, ETV1, EVI5L, EXOSC6, FAAP20, FABP3, FAIM2, FAM171A2, FAM177A1, FAM199X, FAM20C, FAM219A, FAM3C, FBXL16, FBXO2, FBXO44, FGF12, FGF13, FGFR2, FKBP8, FLII, FLOT1, FLOT2, FLYWCH2, FOXP1, FSCN1, FSD1, FSD1L, FXYD7, FYRD1, FZR1, G3BP2, GABBR1, GABRA2, GABRB1, GABRB3, GADD45GIP1, GAP43, GDAP1, GDI1, GIPC1, GLI3, GNA11, GNAI1, GNAI3, GNAO1, GNAZ, GNB1, GNB2, GNG3, GOLGA2, GP1BB, GPC1, GPR26, GPR88, GPRASP1, GPRASP2, GPX4, GRIN1, GRINA, GRIPAP1, GRM3, GSTP1, GTF3C1, GUK1, HAGH, HCFC1R1, HCN2, HDAC5, HERC2, HES4, HK1, HMOX2, HPCAL1, HPCAL4, HRAS, HS6ST1, HSP90AA1, HSP90AB1, HSPA12A, HSPB1, HSPB8, HSPH1, HYOU1, IDS, IGLON5, IGSF21, IGSF9B, INA, INF2, INPP5F, INSYN1, IQSEC1, IRGQ, IRS2, ITM2B, ITM2C, ITPK1, JAKMIP2, JPH3, JPH4, KAZN, KCNAB2, KCND2, KCNG1, KCNH2, KCNN2, KCNQ2, KCNT1, KCTD2, KHDRBS3, KIAA0513, KIAA0930, KIF1A, KIF21A, KIF21B, KIF2A, KIF3A, KIF3B, KIF3C, KIF5A, KIFAP3, KIFC2, KLC1, KLC2, KLHDC3, KLHL14, L1CAM, LAMTOR1, LAMTOR4, LANCL1, LASP1, LDHB, LDOC1, LGALS1, LHX1, LIMK1, LINGO1, LMTK3, LPCAT1, LPIN2, LRRC3B, LRRC4B, LY6E, LY6H, MAGED1, MAGED2, MAGEH1, MAP1A, MAP1B, MAP1LC3A, MAP1LC3B, MAP2K2, MAP3K12, MAP4, MAP6, MAP7D1, MAPK12, MAPK4, MAPK8IP1, MAPK8IP3, MAPRE2, MAPRE3, MAPT, MAST1, MCRIP1, MDH1, MEIS2, METTL26, MGAT3, MGAT4B, MGAT5B, MGST3, MIB2, MICAL1, MIF, MLLT11, MSI2, MT-ATP6, MT-CO2, MT-CO3, MT-CYB, MT-ND1, MT-ND2, MT-ND3, MT-ND4, MT-ND4L, MT-ND5, MT-ND6, MTCL3, MTURN, MXRA7, MYH10, MYL6B, MYO5A, NAP1L2, NAP1L3, NAP1L4, NAP1L5, NAPB, NAPG, NARS1, NAT14, NBL1, NCAN, NCBP2, NCDN, NCS1, NDFIP1, NDN, NDRG4, NDUFA2, NDUFAB1, NDUFB6, NDUFB7, NDUFB8, NDUFC2, NECAB2, NEFH, NEFL, NEFM, NELL2, NENF, NGRN, NHERF2, NICOL1, NLK, NME3, NMNAT2, NOVA2, NPEPPS, NPTN, NPTX1, NPTXR, NRCAM, NREP, NRG1, NRN1, NRSN2, NRXN2, NSF, NSG1, NSMF, NUCB1, NUDC, NUDCD3, NYAP1, OAZ1, OAZ2, OLFM1, OPTN, OTUB1, PA2G4, PACSIN1, PAFAH1B1, PAFAH1B2, PALM, PALM2AKAP2, PAM16, PAXX, PCDH17, PCMT1, PCSK1N, PDGFB, PDHA1, PDHB, PDXP, PEBP1, PEG3, PFKP, PFN2, PGAM1, PGM2L1, PGRMC1, PHACTR1, PHYHIPL, PI4KA, PIANP, PIK3R2, PIN1, PINK1, PIP5K1C, PITPNA, PITPNM1, PJA1, PJA2, PKIA, PKM, PLCB4, PLD3, PLEC, PLEKHA6, PLEKHB2, PLPPR2, PLPPR3, PMM1, PNCK, PNMA1, PNMA2, PNMA3, PNMA8B, PODXL2, POLR2E, POU3F3, POU4F1, PPDPF, PPFIBP1, PPHLN1, PPP1R12C, PPP1R1A, PPP2R2B, PPP2R2C, PPP2R5B, PPP2R5D, PPP3CB, PPP3R1, PPP5C, PRDX2, PREPL, PRKACA, PRKAR1B, PRKCA, PRKCZ, PRNP, PSD, PSMA7, PSMD3, PTOV1, PTPA, PTPRD, PTPRF, PTPRN, PTPRN2, PTPRS, PURG, PWWP3A, PYGB, QDPR, RAB11FIP3, RAB11FIP4, RAB14, RAB15, RAB3A, RAB3GAP1, RAB5B, RAB6A, RAB6B, RAB7A, RABAC1, RAC3, RALYL, RANGAP1, RAP1GAP, RAP1GDS1, RASGEF1B, RASGRP2, RCAN2, REEP2, REEP5, RELL2, RGMB, RGS11, RGS17, RGS6, RHBDD2, RHOA, RIMS1, RIMS3, RIMS4, RNF11, RNF157, RNF187, RNF44, RPH3A, RRS1, RTF2, RTL8C, RTN1, RTN3, RTN4, RUFY3, RUNDC3A, RUSC1, SAMD14, SBF1, SCAMP5, SCN1A, SCN2A, SCN3A, SCN3B, SCN8A, SCRT1, SEC11C, SEC62, SEMA5A, SEMA6B, SEPTIN3, SEPTIN5, SERINC1, SEZ6L2, SGSM2, SHANK1, SHD, SHISAL1, SHTN1, SLC17A6, SLC22A17, SLC23A2, SLC24A3, SLC25A23, SLC25A39, SLC25A4, SLC25A6, SLC36A1, SLC4A10, SLC4A3, SLC6A17, SLC75A1, SLC8A1, SLC9D1, SMIM17, SMIM7, SMYD2, SNAP25, SNAP91, SNCA, SNCB, SNCG, SNN, SNU13, SNX10, SOD1, SOD2, SPARC, SPATS2L, SPECC1, SPOCK2, SPRN, SPRYD3, SPTAN1, SPTB, SPTBN2, SPTBN4, SQSTM1, SRM, SRPK1, SST, ST6GALNAC6, STK25, STMN2, STMN3, STMN4, STRAP, STUB1, STX12, STX7, STXBP6, SULF2, SULT4A1, SUMO3, SV2A, SV2C, SYN1, SYNGAP1, SYNGR3, SYP, SYT11, SYT3, SYT5, TAF10, TAGLN3, TALDO1, TBCB, TCAF1, TCEA2, TCEAL2, TCEAL3, TCEAL4, THY1, TIMM13, TIMP2, TIPRL, TLCD3B, TLE5, TMEM130, TMEM141, TMEM178B, TMEM179, TMEM208, TMEM240, TMEM35A, TMEM41B, TMEM59L, TMOD2, TMSB10, TNPO2, TOLLIP, TOMM20, TPBGL, TPD52L1, TPPP, TPPP3, TRAK1, TRNP1, TSPAN7, TSPYL1, TSPYL4, TTBK1, TTC14, TTYH3, TUB, TXNL1, UBC, UBE2I, UBE2O, UBLCP1, UBR4, UBTF, UBXN6, UCHL1, ULK1, UNC13A, USP11, USP22, USP33, VAMP2, VAT1, VAT1L, VCAN, VDAC3, VEGFB, VPS28, VPS4A, VPS53, VSNL1, VSTM2B, VSTM2L, WFDC2, WNK2, WSB2, YWHAE, YWHAG, YWHAH, YWHAQ, YWHAZ, ZBTB7A, ZC3H15, ZC3H7B, ZNF358, ZNF580, ZNRF1, ZSCAN18

Column: 41467_2024_48195_MOESM8_ESM.xlsx-Astro2-gene
Genes (418): ABAT, ACADVL, ACSS1, ADD3, ADGRD2, AEBP2, AGT, AK1, AKNA, ALKBH5, ANAPC16, ANAPC5, ANKRD45, ANKZF1, ANXA1, ANXA5, AQP4, ARAP1, ARHGAP5, ARHGEF1, ARHGEF4, ARMC2, ARMC3, ASPNAT, ASXL1, ATP2B4, ATXN2, ATXN7L3B, AZIN1, B9D1, BAIAP3, BBOF1, BBOX1, BBS2, BLOC1S1, C11orf58, C1orf198, C20orf96, C6orf118, C8orf34, CAPN2, CAPS, CAPSL, CC2D2A, CCDC13, CCDC146, CCDC170, CCDC30, CCDC33, CCDC39, CCDC40, CCDC78, CCDC8, CD24, CD36, CD81, CD99, CDK5RAP3, CDK9, CETN2, CFAP100, CFAP119, CFAP144, CFAP157, CFAP251, CFAP298, CFAP43, CFAP44, CFAP45, CFAP46, CFAP47, CFAP52, CFAP54, CFAP69, CFAP70, CFAP73, CFAP90, CFAP96, CFAP99, CHCHD2, CIBAR2, CIMAP1B, CIMAP3, CKB, CLU, CLXN, CNDP2, CNN3, CNTRL, COL16A1, COL6A1, COL6A2, COMT, COQ8B, CORO2B, CRB1, CRELD2, CRIP2, CROCC, CROCC2, CSMD3, CSPP1, CTXN1, CXCL12, DAPK1, DAW1, DDAH1, DDR1, DDX17, DDX5, DENND2B, DHX30, DIPK2A, DLEC1, DMPK, DMWD, DNAAF1, DNAH1, DNAH10, DNAH12, DNAH6, DNAH7, DNAH9, DNAI1, DNAI3, DNAJA4, DNALI1, DOC2A, DPP7, DRC1, DRC2, DRC3, DRC4, DRC8, DRC9, DTHD1, DTNA, DTX3, DUSP1, DYNC2H1, DYNC2I1, DYNLRB2, DYNLT1, DYNLT5, ECH1, ECHDC2, EDNRB, EFCAB12, EFCAB6, EFHC1, EGR1, ELN, EMC2, ENAH, ENKD1, ENPEP, ENTPD2, ERGIC3, EVI5, EXOC5, EZR, FAM174A, FAM181B, FAM216B, FAM227A, FAM229B, FAM81B, FANK1, FGFR1, FLACC1, FOS, FOXJ1, FRMPD2, FSD1L, FUZ, FZD3, GABRG1, GALNS, GET1, GJA1, GMPR, GOLGA7B, GPM6B, GPR162, GRAMD2B, GSTP1, HAGHL, HEPACAM, HES1, HES6, HIPK1, HIPK3, HNRNPF, HOATZ, HSP90AA1, HSPA1B, HSPA2, HSPA8, HSPB1, HSPB8, HSPH1, HYDIN, ID4, IDH2, IER2, IFT172, IFT20, IFT27, IFT81, IK, IKBKB, INO80B, INTS3, ITGB8, ITM2C, ITPKB, ITPR2, JUND, KCTD17, KIAA2012, KIF9, KLHL21, KNDC1, L3HYPDH, LENG8, LIFR, LLGL1, LMBRD1, LMNA, LMO2, LMO3, LRGUK, LRP2BP, LRRC46, LRRC71, LRRC74B, LRRN1, LRTOMT, LTBP3, LYPD1, MAGEH1, MAP6, MAPK10, MAPK15, MAPRE3, METRN, MGAT5, MLC1, MLLT1, MOK, MORN5, MRNIP, MSI2, MTA1, MTSS2, MUC20, MYLK3, NADK2, NAT14, NAV2, NDRG2, NDUFB5, NEK10, NES, NME5, NNAT, NPAS3, NPEPL1, NPHP1, NR2F1, NR4A1, NRBP2, NSMF, NTRK2, NUDC, OBSL1, ODAD1, P4HA1, P4HTM, PAGR1, PBRM1, PBX1, PCM1, PDCD4, PER1, PFKFB3, PHC1, PHGDH, PHTF1, PITPNC1, PITPNM1, PKIG, PKM, PLEKHA5, PLTP, PLXNB1, PLXNB2, PNMA1, PNMA2, POLDIP3, POLR2I, PPOX, PPP1R12B, PPP1R16A, PPP1R7, PRDX5, PRMT2, PRR29, PRRT2, PSAP, PSD2, PSMC5, PTPRF, PTPRZ1, PUF60, RASSF9, RBM6, RFX2, RFX3, RGL2, RHBDD2, RHPN1, RIBC1, RIMKLB, RNF7, ROPN1L, RSPH1, RSPH3, RSPH4A, RSRP1, S100B, SCIN, SCN1A, SCO2, SCRIB, SELENOF, SIRAL2, SLC1A3, SLC3A2, SLC47A2, SMOC1, SNCAIP, SNRPC, SORBS1, SOX2, SPAG16, SPAG17, SPAG8, SPATA18, SPATS2L, SPEF2, SPMIP6, SPPL2B, SRGAP3, SRSF5, SSBP2, ST6GALNAC6, STAU1, STK33, STRBP, STX16, SUN1, SYNE1, SYNGAP1, TAX1BP1, TDRP, TEKT1, TEKT2, TGIF1, TM9SF2, TMEM231, TMEM232, TMEM234, TMEM67, TMT1A, TOB1, TOGARAM2, TOMM7, TPD52L2, TPPP3, TRAK1, TRIM8, TSPAN3, TTLL3, TTLL5, TTLL9, TTYH1, TUBB4B, TUFM, TXNIP, TYMP, UBE2G2, UBL3, UBR5, UBXN11, UFC1, ULK4, VCAN, VIM, VWA3A, VWA5B1, WBP1, WDR49, WDR6, WLS, WNK2, WWC1, WWOX, ZBBX, ZDHHC17, ZFP36, ZFP36L1, ZFYVE16, ZMYND10, ZMYND8, ZNF606, ZNF703, ZSCAN18
